Paper: PMC10684125 (part 1 of 2)
Gene lists read by software from the paper's tables and supplementary files (Rummagene). Names were converted to human gene symbols, whatever the organism studied; row order is not kept.

Column: cm9-136-2712-s002.xlsx-Sheet2-CDKN1A
Genes (9): ABL1 MAX TP53 CHD8 STK4 EIF4EBP1 NFE2L2 ARRDC1 TGFBR1

Column: cm9-136-2712-s002.xlsx-Sheet2-CDKN1B
Genes (9): TGFBR2 KEAP1 LEF1 CNTN6 MDM2 MGA EGFR STK3 AKT1

Column: cm9-136-2712-s002.xlsx-Sheet2-CDKN2A
Genes (9): LGR4 SAV1 CREBBP MDM4 AKT2 ERBB2 ACVR2A MLX CUL3

Column: cm9-136-2712-s002.xlsx-Sheet2-CDKN2B
Genes (8): AKT3 LGR5 LATS1 ACVR1B ERBB3 ATM EP300 MLXIP

Column: cm9-136-2712-s002.xlsx-Sheet2-CDKN2C
Genes (8): CHEK2 LATS2 AKT1S1 LRP5 HES1 ERBB4 MLXIPL SMAD2

Column: cm9-136-2712-s002.xlsx-Sheet2-CCND1
Genes (8): MOB1A LRP6 HES2 MNT DEPDC5 RPS6KA3 SMAD3 PDGFRA

Column: cm9-136-2712-s002.xlsx-Sheet2-CCND2
Genes (7): DEPTOR LZTR1 PDGFRB MXD1 MOB1B HES3 SMAD4

Column: cm9-136-2712-s002.xlsx-Sheet2-CCND3
Genes (6): NDP HES4 INPP4B MET YAP1 MXD3

Column: cm9-136-2712-s002.xlsx-Sheet2-CCNE1
Genes (6): MAPKAP1 HES5 FGFR1 PORCN WWTR1 MXD4

Column: cm9-136-2712-s002.xlsx-Sheet2-CDK2
Genes (6): MLST8 MXI1 HEY1 RSPO1 FGFR2 TEAD1

Column: cm9-136-2712-s002.xlsx-Sheet2-CDK4
Genes (6): SFRP1 FGFR3 HEY2 TEAD2 MTOR MYC

Column: cm9-136-2712-s002.xlsx-Sheet2-CDK6
Genes (6): NPRL2 MYCL FGFR4 TEAD3 SFRP2 HEYL

Column: cm9-136-2712-s002.xlsx-Sheet2-RB1
Genes (6): SFRP4 TEAD4 KAT2B NPRL3 FLT3 MYCN

Column: cm9-136-2712-s002.xlsx-Sheet2-E2F1
Genes (5): PTPN14 KDM5A SFRP5 PDK1 ALK

Column: cm9-136-2712-s002.xlsx-Sheet2-E2F3
Genes (5): PIK3CA NF2 RET NOTCH1 SOST

Column: cm9-136-2712-s002.xlsx-Sheet2-Unnamed_16
Genes (5): TCF7L1 ROS1 NOTCH2 PIK3CB WWC1

Column: cm9-136-2712-s002.xlsx-Sheet2-Unnamed_17
Genes (5): PIK3R1 TAOK1 TLE1 NOTCH3 KIT

Column: cm9-136-2712-s002.xlsx-Sheet2-Unnamed_18
Genes (5): PIK3R2 NOTCH4 IGF1R TLE2 TAOK2

Column: cm9-136-2712-s002.xlsx-Sheet2-Unnamed_20
Genes (5): CRB1 TLE4 NTRK2 NRARP PPP2R1A

Column: cm9-136-2712-s002.xlsx-Sheet2-Unnamed_21
Genes (5): PTEN CRB2 PSEN2 WIF1 NTRK3

Column: cm9-136-2712-s002.xlsx-Sheet2-Unnamed_22
Genes (5): SOS1 CRB3 LFNG RHEB ZNRF3

Column: cm9-136-2712-s002.xlsx-Sheet2-Unnamed_23
Genes (5): LLGL1 GRB2 ITCH RICTOR CTNNB1

Column: cm9-136-2712-s002.xlsx-Sheet2-Unnamed_24
Genes (5): PTPN11 RPTOR LLGL2 DVL1 NCSTN

Column: cm9-136-2712-s002.xlsx-Sheet2-Unnamed_25
Genes (5): DVL2 KRAS RPS6 HMCN1 SPEN

Column: cm9-136-2712-s002.xlsx-Sheet2-Unnamed_26
Genes (5): RPS6KB1 HRAS JAG1 SCRIB DVL3

Column: cm9-136-2712-s002.xlsx-Sheet2-Unnamed_27
Genes (5): STK11 NRAS FRAT1 HIPK2 APH1A

Column: cm9-136-2712-s002.xlsx-Sheet2-Unnamed_28
Genes (5): FAT1 RIT1 TSC1 FRAT2 FBXW7

Column: cm9-136-2712-s002.xlsx-Sheet2-Unnamed_29
Genes (5): FHL1 FAT2 ARAF TSC2 FZD1

Column: cm9-136-2712-s001.xlsx-Sheet1-JUNB
Genes (47): NXF1 STAT1 CDH16 ATF4 PAX6 ALAS2 JAG1 MX1 NDUFS3 ARHGEF2 FDPS CDKN1A TGFBR1 PGK1 SCP2 COL3A1 CXCL10 ACTA1 F2 TFF1 KLK3 FABP4 ACAA1 B4GALT1 SLC19A1 ACTN1 CASP3 MYC PCNA GSR ANGPTL4 SOCS2 PDHA2 GREB1 POLR2H IL4R VCAN C2 ABCD3 MAPK8 CYP1A1 FADS1 TJP1 ARCN1 AURKA SHH PTPRC

Column: cm9-136-2712-s001.xlsx-Sheet1-CXCL2
Genes (48): PIK3R3 ISG15 CYP51A1 POLR2A CLDN7 ACOT8 CLASP1 HERPUD1 ADIPOQ IL12B TMED10 CCL2 RHCG C1S CASP9 CA12 NHERF1 ALDOA PROC FAH ITGA2 NOTCH3 TSSK2 SLC6A8 PPOX PSMD8 POSTN MRTO4 COL5A2 BRCA2 PTCH1 IL6ST NFIB SMAD7 CTNNB1 KLK2 SPTBN2 UQCRB ACAA2 ABCD3 CCNA2 PDK1 DDIT4 TNNI2 NEUROD1 BTG2 CISH PRDX2

Column: cm9-136-2712-s001.xlsx-Sheet1-ATF3
Genes (48): STAT1 ENO1 PPARG MDM2 DCXR CCL5 GRB2 JAG2 TGFB1 ACSL3 BAK1 TGFBR3 IFIT1 PARN DFFA SPRY2 TOP2A TMEM97 TPD52L1 NDUFS2 PSMD7 POLR2G FGFR3 CALR CCP110 CFB GBE1 PIM1 IDI1 FECH COL5A1 KIF11 ACADL OAS1 TXNRD1 SLC27A2 C1S COPB2 NRCAM ISL1 MYL1 TNP1 ACOX1 NOTCH2 ACTN3 FSTL1 MAL NHERF1

Column: cm9-136-2712-s001.xlsx-Sheet1-NFKBIA
Genes (49): TNNC1 PIAS1 LIPE SET HMBS CLDN19 CENPE ACADM APH1A C1R RAB14 ZPBP SOD1 POLR2E CDC5L MMP14 IFIT3 PRSS23 MYB IL2RA NRP1 SDHA RRP9 TPI1 HK2 TFPI IL12A ACSL1 NFKBIB FBN1 PFKL NKX2-2 SMURF2 CASP7 NOS1 HSD3B7 LYPD3 MX1 KIF23 FPR1 FDFT1 CCNG1 NOTCH1 CCNB2 EXOSC4 LRPAP1 IL1R1 HBEGF CYP1A2

Column: cm9-136-2712-s001.xlsx-Sheet1-TNFAIP3
Genes (49): ALS2 PFKP DLG1 FAS SERPINE1 TNNC2 SMURF1 COL1A1 SCG2 HSPA2 CSF2RB PGK1 CKS2 CA12 DHCR7 ATP7A MAP2K6 CENPA PKHD1 ACOT8 GYPB DGAT1 POLR2J PCSK1 TNFRSF4 PDE6B PES1 HSP90B1 HSD17B4 MMP16 ECH1 CD3E UQCRC1 RBP4 GSTA3 HES1 SNRPA1 F10 IFIT3 DLL1 CFLAR GCLC ALDOA IFI44 STC1 ANXA9 CCL20 DPEP3 CAMKK2

Column: cm9-136-2712-s001.xlsx-Sheet1-PTGS2
Genes (47): PDZK1 AKR1D1 XBP1 ABCC1 FN1 IFI35 ENO2 MYH3 TJP1 SOCS3 IGFBP4 TFB2M AXIN2 NKX6-1 LPL POLR2F NKX3-1 ECI2 PLG COPB1 SOCS1 MMP14 ALAD ACOX1 BIRC3 AMOT SQLE CYP2J2 POLR2H BMPR2 TOB1 SLC7A5 MAPK9 ARF6 HSD11B1 ERO1A RAN CCND1 NDUFA9 IL1A BIRC5 CD3D DCLRE1B SIDT1 ATP6V0A4 ADAM2 CAT

Column: cm9-136-2712-s001.xlsx-Sheet1-CXCL1
Genes (48): CRYBG1 MAP2K5 GADD45A SLC2A2 ACSL1 MYO9B NTF3 VEGFA EHHADH TNFRSF9 CTSC PGM1 SKIL SRSF2 STAT3 ALAS1 CPT2 SERPING1 ALDOB MYL11 PMAIP1 ACTL7B ABCD2 DNMT1 NDUFS4 COL17A1 ANXA9 COL6A3 PSEN2 CD28 HMGCS1 RHD C1R LAMP2 CDC20 EXOSC9 IRF7 EXOSC5 CXCL8 CYP27A1 UNC5C ETV4 TMPRSS2 GPX4 POLR2C AKT1 SYBU FZD1

Column: cm9-136-2712-s001.xlsx-Sheet1-IER3
Genes (48): XBP1 RSAD2 FZD1 NSDHL IPO4 HSPA5 EGFR ACSL3 SHROOM2 OSMR NDRG1 ALDH3A2 NDUFS1 PLK1 SKI TNNT3 SERPINE1 IFIT2 POLR2K PHLDA3 GAPDHS CELSR2 PSEN2 SCN10A DONSON AGGF1 CTSL SEC11A CASP8 CCL7 GYPA ADGRG1 MAPK1 PF4 PEX1 LYN TUBA4A G3BP1 GSTK1 GLRX MYH9 MPO NECTIN1 APPBP2 NPY1R ADH1C CD36 VEGFA

Column: cm9-136-2712-s001.xlsx-Sheet1-CD83
Genes (49): MXI1 CYP8B1 RRAGD HEY1 ATF3 GTF2H3 IL2RG HK2 PDZK1 EED DUSP6 SRPX THBD JUN MIX23 TUBGCP3 TAP1 UGDH PLCG1 PRDX1 IFI44L CLDN9 FZD7 NOTCH4 PLCB4 NDUFAF4 SELENBP1 TJP3 OAS2 STARD7 HCLS1 TNNT2 IGF2R ACVR1 COL1A2 SLC1A5 SERPING1 NDUFA2 HSD17B4 TUBA3C GPAM TAS2R4 F5 TTK C4BPB CCL22 DCX CENPN LSS

Column: cm9-136-2712-s001.xlsx-Sheet1-CCL20
Genes (49): MET GLI1 C2 CASQ2 MDGA1 BLVRB PMEPA1 IL18 LEF1 TRIB3 TAP1 DTNB CDH3 PRC1 IFNGR1 BCL2L11 MLYCD COL4A1 MVD ADIPOR2 LDHC ALDOC PKM NRIP1 CKAP5 CXCL11 CCNE1 PNPLA8 MMP13 NDUFS8 CDKN2B IFITM1 FGFR1 M6PR SCG5 BMPR1B ASL NPM1 SPCS1 DTX1 EXOSC1 PGR POLR2D PRDX6 COPE CPT2 NOC4L HK2 GINS1

Column: cm9-136-2712-s001.xlsx-Sheet1-CXCL3
Genes (49): IRS1 TYK2 NDC80 COL4A2 RACGAP1 IFI27 ETV5 GCLM DDX25 EXOSC5 DLL1 GPI PHYH F7 EIF2AK2 PHLDA1 MAF MYC RET AXIN1 EPHX1 THY1 MLPH HTR1D NQO1 PPT1 PEX11A CRTAM BUB3 ACAA2 SFN TMEM8B CYP4A11 FOXA2 ACTC1 GINS4 TFRC LDLR GYPE CCR7 MCL1 HK2 ERCC3 CTNND1 NCOR2 SDHB GSK3B F12 TNFRSF21

Column: cm9-136-2712-s001.xlsx-Sheet1-MAFF
Genes (49): CCND2 ASNS IRF9 DECR1 MYOM1 FZD5 ZMAT3 MYB VCAN ITGB2 ALAS1 ETFB MAST3 PRM2 SRM MXI1 FADS1 PREX1 PTPRM CDH1 RSAD2 SLC27A5 NKD1 AP3S1 SLIT1 RETSAT TM7SF2 TXN HSPB8 EDN1 DDB2 IL1B CFI IL2RB SERPINE1 MAP2K3 GYPC NNT GCK THY1 DDIT3 GRPEL1 EIF3D LDHA KIF11 H2AZ1 CTSS IL13RA1 IFNG

Column: cm9-136-2712-s001.xlsx-Sheet1-NFKB2
Genes (49): MAML2 MYL4 XPO1 CDK6 ARHGEF3 SLC2A1 CD3G PA2G4 PCSK9 EGR3 SLC27A2 EPB42 WNT5B SPTAN1 EXT1 BET1 TPBG CD40 SOD2 TMEM97 AKT3 MAFB GSTM4 ACOX1 OASL ECH1 CTLA4 IGFBP3 ALDOC TCP11 COL5A2 SLC6A3 TLR2 CYP7B1 ICAM1 AKT2 DDB2 NUSAP1 LIG1 LGMN CDKN1A ATP5PO LIMA1 ZBTB10 ARFGAP1 MX2 JUNB MMP2 POLR1C

Column: cm9-136-2712-s001.xlsx-Sheet1-TNFAIP2
Genes (49): INS FEN1 DIABLO WFS1 IFNGR2 P4HA1 ECI1 PEX13 KRT19 SMAD1 EIF2AK2 RAC1 CYP27A1 C3 CUL1 CLCN3 CKS2 TGFBI NFIL3 EBP HEY2 NUMA1 NOTCH1 XPC EI24 PRDX4 FBL ITGAV GNL3 PIAS2 CD86 IFRD1 ATP5MC3 MAD2L1 PPBP EGR3 SLC4A1 CLDN8 ACADM SLC25A10 CYP2C18 CXCL9 IRF1 VCL MYBPH PLG EPHB4 SIPA1L1 HMGCR

Column: cm9-136-2712-s001.xlsx-Sheet1-HBEGF
Genes (49): MYH7 DCBLD2 TGM1 PSENEN SELENOS NRP2 PLOD2 SPARC SCD SPCS3 PEX14 SPTBN1 OAS3 ARL3 KIF2C PCNA IL6 RIPK1 BAX SRPRB NOLC1 LRIG1 MCM2 PERP IL10RB ADM IFIT2 RHCE PTS PEX26 JAG1 HADH G0S2 PAPOLB NDUFS7 EIF4A1 IL10 NR1D2 GUSB ELOVL5 F9 SHROOM2 PDX1 CD83 AP2S1 C1QA ARRB2 SMAD6 SERPINA5

Column: cm9-136-2712-s001.xlsx-Sheet1-KLF6
Genes (49): NECTIN3 UBE2N KCNJ8 TLE3 GABRA3 BIK CTSO OLFM1 KIF2C MCM4 IL6 AKT1S1 PDLIM1 CANX INSIG1 POLR2I DNAJB9 PCDHB1 AGXT WDR43 WNT5A CYB5A IDH1 SCP2 IL1B OAZ3 TUBA4A MKI67 DDIT4 CXCL10 LUM GHRL PMVK IKZF2 MAML1 PFKFB1 RHAG FABP1 KDM4B TNFSF10 JUNB CLTC CASP1 ATP5F1A ABCC8 ATRN P4HA2 MYH8 PPP1R15A

Column: cm9-136-2712-s001.xlsx-Sheet1-BIRC3
Genes (49): TAP1 IL10 TMPRSS6 PGAM1 NECTIN2 PHF7 FABP2 MCM5 TSPYL2 IL1A BCL10 LYN SORBS1 THRB SUPT4H1 IRF8 CTSV NAP1L1 KAT2A ACOX2 KIF5B ACTN2 IAPP APP PSAT1 GZMA TGIF1 TLE1 TLR2 IL1R2 HSD3B7 AURKB NPY1R NGLY1 CUL1 PGR AP2M1 ATF3 MVK TAL1 IRF9 LAMC1 ANXA2 RABEPK PEX7 ACTR2 ENO1 TXNRD2 NDUFV1

Column: cm9-136-2712-s001.xlsx-Sheet1-PLAUR
Genes (49): YPEL1 GNPAT CLDN14 PRKAR2A SP110 ADAM9 L1CAM MMP9 LOX ACADS BID HADH RHOBTB3 ADD3 CROT FURIN BAX MCM7 MARCHF8 TNFRSF18 COX5B SRP9 CORO1A CBX3 JAG1 CD4 BIRC3 IL1R1 IL3RA PFKP DGAT1 TPX2 UBE2J1 GAS1 POLD3 NFYA LAMTOR5 WNT2 GNAI1 CXCL10 TTK SCNN1A ODF1 NOP16 PYGB TNNI1 RER1 LPL EPHX1

Column: cm9-136-2712-s001.xlsx-Sheet1-ZFP36
Genes (48): SPTB ELK4 UQCRH G6PD ABCD2 CRYAB CD69 SMAD3 DTX4 WNT6 CDKN1A DHRS3 CALR LDHA ATF3 SC5D IFI44 TPD52L1 NEUROG3 ACRBP PTPRC DDX60 MELK PLG SESN1 SMC4 IFNAR1 CDKN1B KIF1B CALM3 COL3A1 RYR2 POLR3GL FASTKD4 YWHAB HIBCH CCT3 CYP39A1 APC FLOT2 LCK LAMC2 AK4 UCK1 XBP1 FGF9 LCAT PROZ

Column: cm9-136-2712-s001.xlsx-Sheet1-ICAM1
Genes (49): UBE2L6 DDX18 MMP1 POLR3C CEP250 NCK1 FDXR ARF1 CASP3 PTCH1 DCBLD2 ABCC4 NDUFA1 HRAS SCP2 NKX6-1 SLC35D1 SLC25A17 ICAM1 GDNF AREG C1QBP TNFRSF1A MSRA SGCG FOXO1 P4HA1 ATXN1 PLAUR ABCA3 THY1 KHSRP CCN2 C1QC MMS22L FAM162A FADS2 MTHFD2 SPP1 BUB1 ECM1 FKBP1A YBX2 HMGCL ELOVL2 GADD45A UROD SAP30 BST2

Column: cm9-136-2712-s001.xlsx-Sheet1-JUN
Genes (49): PFKFB3 AKAP7 DNAJC3 IL17RB PMM2 GSS TAGLN NCOR2 HBQ1 NIP7 GTF2B HSD17B11 PDK1 CSNK2A2 MAP3K7 CAP2 NAA38 MBP RET PAFAH1B1 ATP5F1C NRP1 CYP7A1 USP18 C2 VASP NF1 U2AF1 MYD88 CENPF RASGRP1 PPARD CAMK1D PEX2 DDIT3 ADAM19 FADS2 TIMP1 CCRL2 AKT3 CFB ELOVL5 PIDD1 INHBA DECR1 HMGCR OCRL XAF1 HRC

Column: cm9-136-2712-s001.xlsx-Sheet1-EGR3
Genes (49): UBE2L3 TNNT1 FAM162A DCAF11 EXOSC2 RASA1 NAA11 CDC42EP2 OLR1 ACVR1B RACGAP1 DKK4 COL7A1 ACAA1 GCG NASP PIKFYVE SAT1 TFPI AQP9 ICA1 PRDM2 KAT2A VLDLR TPBG POLR1D ATP5F1B SP110 CDKN2C IDH1 WDR74 FMO3 SRXN1 ATP8B1 CDKN1B BMPR1A HLA-A ITGB1 BMP1 HACL1 HSD17B7 TMBIM6 PSMB8 NRIP1 SLC2A3 AMBN DPP4 ALDH1A3 VEGFA

Column: cm9-136-2712-s001.xlsx-Sheet1-IL1B
Genes (49): LFNG PDGFA HEYL ANXA13 IFIH1 LOXL2 DPP4 TSPAN1 IDH1 HAO2 BNIP3L OASL MON2 SDC1 PIPOX NCBP2 NOP14 KIF3B KLK1 CSF3R ASS1 TULP2 ERMAP FOS TARP CTNNB1 EREG HIPK2 WARS1 BYSL SSBP1 NQO1 ME1 TNF TALDO1 CDKN2A ZYX ITGB2 TOGARAM1 DES TBK1 HDAC2 VWF TFF1 COX7B CENPE EFNA5 ETS2 NUDT21

Column: cm9-136-2712-s001.xlsx-Sheet1-BCL2A1
Genes (49): PSMB8 PTK2 ACTN4 PAX4 HSD17B11 RTN1 SREBF2 AKR1C3 NELFE PEX6 KIF23 NUP205 SDC2 AZGP1 SRSF1 SCD TFF3 AEN CCDC88A C3AR1 KLKB1 HSPD1 OXSR1 TAP1 GSN ACTR3 COL6A2 MYOZ1 BATF3 SLC34A3 HIPK2 EIF2AK1 ITGB3 FGA ADAD1 ATF6 ADAM8 MGLL SERPINA10 SKP1 BST2 DKK1 MAPT SDHD EGLN3 TST TPI1 HLA-DQA1 ARFGEF2

Column: cm9-136-2712-s001.xlsx-Sheet1-PPP1R15A
Genes (49): ERO1A CD59 SMAD3 APP CYCS HYOU1 TCF7 SYCP1 PPM1D E2F5 REG1A E2F1 GLRX2 KLF10 SLC22A1 ABHD2 BHLHE40 ORC6 GTF2F1 LGALS3BP CLDN4 CPOX CRAT IFI44L KIF15 GNA15 PCYT2 SLPI ALOX12B CD1D TCP1 MCCC1 PLK4 PC RYR1 MLYCD SLCO2A1 ITGAV TNFSF10 TMED2 P4HA1 SCNN1A CRMP1 F11 SYT13 UBE2C SOD1 FKBP4 RBX1

Column: cm9-136-2712-s001.xlsx-Sheet1-ZC3H12A
Genes (49): GSTM3 PCNA SLC27A2 BIRC5 THBD KDM3A MCM2 MPP1 RRP9 ABAT PRKG2 THBS2 CXCL1 RAB27A NOP2 GNPAT ACTR2 CASP6 MYD88 CALCB IFITM3 FOXO3 GSTO1 PGLYRP1 CADM3 PEX11B NDUFA6 SCGN PGM1 BMP2 ADAR PCBD1 CD80 ACSS2 PTGER2 CSRP3 CMKLR1 DDX4 WNT1 B4GALT7 SAT1 SLC7A1 NAPG MCM6 TCF7L2 HMOX2 ERCC5 CR2 MYH9

Column: cm9-136-2712-s001.xlsx-Sheet1-SOD2
Genes (49): TMX1 CCNG2 PTGER4 DBI BTG1 VEGFA FURIN A2M NUMB COL16A1 ENG ARG1 GLRX5 FES PLK4 IDH1 HSD3B1 ISG20 CCND3 ITPR2 VAV2 ATF3 PPAN ADAM12 HSPB1 MLF1 DDX60 FBP2 ARRB1 DENND5A GCNT1 LIG1 LONP2 FGGY SQSTM1 EIF3B HLA-DRA HNF1A RETSAT MMP15 FLNB MCM3 REEP5 NOP56 CNTROB NDUFAB1 ITGA3 MMP11 SEMA3B

Column: cm9-136-2712-s001.xlsx-Sheet1-NR4A2
Genes (49): BCL2L13 APC SLC2A4 NF2 THY1 PAM GPER1 CSF2RA CELSR1 CDO1 SPRR3 PFKP NF1 NNMT ADH4 SLC2A1 DHCR24 PTTG1 COX8A ITIH5 LIF S100A10 ABCA2 POLE ADAM17 MMP10 LDHA STXBP1 GBP2 PSMD14 FASLG XBP1 TSPAN5 MMP11 IDH1 ERCC1 SQSTM1 CXXC1 RUNX1 LGALS3BP TEKT2 TXNIP LFNG SLC25A4 LAP3 ATP2A1 NOP56 IGFBP3 S100A4

Column: cm9-136-2712-s001.xlsx-Sheet1-IL1A
Genes (49): CELSR2 CHGA NDUFB4 CHPF SLC19A2 IL2RB B4GALT1 SORD FMO1 OSBP2 EGR3 IRF1 PHTF2 TLR1 SUCLG1 SPATA6 SLC25A10 ACO2 LLGL2 GBP4 SCAMP1 SPOCK2 IGFBP1 CDK1 SNRPA DVL2 ERCC4 ATP6V1B1 TPM1 ETHE1 FIS1 GBE1 SPR PRIM2 HAO1 TSC1 MSX1 PPM1A TMEM158 PRKCA CKM RPS6KA1 GYS1 RND3 RCL1 F8 IL15 IL15RA CNTFR

Column: cm9-136-2712-s001.xlsx-Sheet1-RELB
Genes (49): VDR PGK2 CD44 PPARD ANK1 ME1 VNN1 ALDH9A1 ACHE GAPDH ECH1 LGMN SERPINH1 EDN1 PTPN11 IER3 IRF9 SVIL VTN PLSCR1 NPM1 NAMPT NEXN SH3GL2 TNFAIP3 CNOT4 XIAP STK39 DTX2 CDKN2B PEX6 PWP1 RAD51AP1 POLD4 HLA-G ATP5MC1 CDH2 B3GAT3 PLPP3 AGR2 PEX16 KIF4A CDC27 GADD45B RTN4RL1 GPX3 F10 IRF8 RAB31

Column: cm9-136-2712-s001.xlsx-Sheet1-TRAF1
Genes (48): TPD52 ABCB4 NFE2 CHST12 TP53 MYBL1 NELFB NCOA6 AIMP2 ST3GAL6 CNTRL HSPA2 MMP2 DCP2 RFC2 OPRK1 HPN PCSK2 CDH6 EHHADH UPK3B POR PDGFC NRP1 APEX1 NCSTN SCAF4 BHLHE40 CYC1 MYOM2 SHOX2 HLA-DMB FAS KRT19 NUPR1 CDH1 CTSB PRDM1 RAB2A CBS NR3C1 ESPL1 MAPKAP1 TIMP1 PML PSMB9 PHYH ABCD1

Column: cm9-136-2712-s001.xlsx-Sheet1-BTG2
Genes (49): COG2 APOH PSMG1 IDI1 NCOA3 TXNL4A CDKN2D ALDH9A1 HAX1 OLFM1 SOD1 ITGB8 NDRG2 RPA2 CTSB FBXW11 GALNT3 YTHDC1 GAMT TUBGCP5 SULF2 AHSP PLCB1 PDIA6 ACSL1 COL11A1 GUSB HERC6 IL7 IL18 MREG HDAC5 CDK5R1 PML MAD2L1 ID1 RFC2 ACRV1 HS2ST1 ANGPTL4 NOTCH1 NDUFB6 RRP12 SERPINA1 ADAM15 MYL6B CCN5 INSM1 PIM3

Column: cm9-136-2712-s001.xlsx-Sheet1-DUSP1
Genes (48): SPTA1 LEFTY2 YWHAG PSPH RAF1 CLPB FASN B2M THBS1 ATP5F1E IL4 MPI PPRC1 JUN SST PTAFR MBL2 BLVRB ABCB1 KIF4A SAMD9 PRODH UPB1 VLDLR HADHB ATP6V0D1 TPM2 RPA3 BAK1 VAMP3 IGFBP2 EEIG1 ELL MLYCD CD79B MGST1 NEK2 CCND2 IGFBP6 PPARG PRG2 IFIH1 CTSO ADAM10 PTK2 ETS1 HNRNPR RRAD

Column: cm9-136-2712-s001.xlsx-Sheet1-MAP3K8
Genes (48): CMPK2 TAF10 ISOC1 UBE2L6 HADH PSMB2 F13B ADGRL2 SUV39H1 LGALS3 MAP7 KIF22 FAP MYL2 JAG2 CDKN1C FRAT1 NAMPT AHR LYN ERGIC3 FLNB COX5A RYR1 TNF ECHS1 ECH1 MSMB DCXR CAMK4 MAP2K3 MMP9 CRISP2 ABCC1 TCOF1 PRF1 MAPRE1 NDUFAB1 GNPDA1 ADM BRCA1 PREB CD40LG ABCG8 SERPINE1 EBI3 OPHN1 ELP4

Column: cm9-136-2712-s001.xlsx-Sheet1-ETS2
Genes (48): LUM STC2 FTL IFITM3 IFI27 GATA3 DAP RPTOR YWHAH RRM2B CSNK1E HPRT1 TMPO DOP1A DNAJB9 CLTB AKR1A1 TIMP1 UQCRC2 LOX PLAUR PDCD4 PTGES MCM5 HMMR WNT7A CD247 NINJ1 SRPRB ZC2HC1C CBLB CKMT2 TNFRSF1B SEC31A ACADS DLG1 BGN FGD6 INHBE LDB1 BNIP3L LAMB3 ATF5 GPR19 CDKN1A TRIM33 GPD2 AQP9

Column: cm9-136-2712-s001.xlsx-Sheet1-F3
Genes (48): DPYSL2 RAB31 GOSR2 CXCL6 IL2 UBE2T COX6A1 AKAP4 KPNA2 SERPINH1 PAK3 ISOC1 BCL2L11 SLC22A4 PPFIA4 ANXA5 PDK4 CA2 CCND1 CLDN11 NFKB1 EPHX2 HK2 ATOX1 RETREG1 RTP4 ADIG ADAR BIN1 AFAP1L2 RBPJ SUPT5H CALCR IGFBP3 CTSV VAMP4 GCK CRLF2 PDP1 FOS BHLHE40 FKBP5 NDRG1 ATP2B4 BRCA2 MCM6 SLC29A3 CFL1

Column: cm9-136-2712-s001.xlsx-Sheet1-SDC4
Genes (46): NR1H4 INHBA BTG3 FSTL1 TJP1 CDH4 EDN2 C4BPB AHCY B3GAT1 ATP5F1D G6PC2 IGFBP4 TP53INP1 STK25 NIPBL PLK1 CCNA1 TNFRSF1B STAT2 LHX2 HSD17B10 S100A10 BCL2L1 VPS4B MYH1 FZD8 NME1 SPP1 IL2RG MMP8 CDK4 ABCD1 HLA-DMA CBX3 HSPA9 ECHS1 SERP1 CDKN3 RPA3 SIAH2 PPFIA4 LY6E WDR90 HERC3 CLIC2

Column: cm9-136-2712-s001.xlsx-Sheet1-EGR1
Genes (46): F2R GABARAPL1 CDK1 QDPR SLC20A1 IRS1 MAFF ETV1 RASA1 SNRPD1 SAMD9L A2M PLK1 HSPA5 SNAPC5 CHPF2 FBXW7 CCT6B ENO3 DNAJC12 COX6C PEX19 TP53 CD160 PEX14 HMGCL CHKA CD14 NFKBIA CDC25A TRAK2 PKLR TRAF2 OSM STAT2 PGM3 EGLN2 NFYB STAT1 NAPA COMT GPRC5C PLEK ZNF185 ALDH1A1 POSTN

Column: cm9-136-2712-s001.xlsx-Sheet1-IL6
Genes (46): MSX1 ACSL5 PACRG GCLC PHB1 ATP5PF CDK9 LY6E CLEC4A CS H2AX GP9 C5 ACADVL NHP2 TNFSF10 LMO2 ERCC2 FLII THY1 MCM3 GNAS IRF4 AOX1 CXCL9 NEK2 SSRP1 SATB1 SORBS3 EEF1B2 MYC MMP10 LIF EGLN3 GNGT1 SKP2 PTPN1 DDIT4 HOMER2 TIAM1 NPC1 G6PD ADIPOR2 SLC19A2 PLK3 GSTM2

Column: cm9-136-2712-s001.xlsx-Sheet1-TNF
Genes (46): MCM4 ELL2 BNIP3L WASF1 CCND2 TSPAN13 SPP1 TNFSF15 SRP14 ID3 GSG1 ACAT2 MDH2 PTPN2 STX7 IFITM2 SLC22A12 TOP2A FXYD1 H2AX SRGN UBE2N HSD17B4 HSPD1 HEY2 XPC SBNO2 SLC2A3 CLDN8 PLAUR LGMN ALDH9A1 RASA2 CFB SLC1A4 IL10RA ZC2HC1C NDUFB3 RFC3 DCTN1 HSD17B11 MASP2 CDC25B ECH1 KEL TIAM1

Column: cm9-136-2712-s001.xlsx-Sheet1-KDM6B
Genes (45): IL1B IFNGR2 RPA2 SLC25A1 FGG TNC HEY1 C3 CASP4 RANBP10 ADCY2 EVL PLA2G4A UAP1 INHBA SLC7A5 BMPR2 NTNG1 NR4A1 SPMAP2 CHST6 CA4 MCM6 CDK4 IDH3B EDAR PNP PLK4 CAD IGFBP3 AVPR1A AK1 JUNB DDAH2 FHL2 AMACR CXCL12 TPM3 SEC22B HELZ2 DHCR24 TOP2A TSPAN7 NOG FZD2

Column: cm9-136-2712-s001.xlsx-Sheet1-NFKB1
Genes (45): TRIM21 TLR3 RAB31 ACADL BMPR1A F2 ELOA ITGBL1 CDC6 KCNMB1 BCL2 DMD ARID4B SSR1 PLSCR1 XBP1 ADGRE1 DUSP2 NFIL3 RPL18 ELOVL5 OGDH PGLS CDKN1B C8A VPS45 TRIAP1 TRIO BIRC5 MAP3K8 HSPA4L GLS TFPI2 TRIM10 CLDN15 SCUBE1 PTPA SEC24D HGFAC HDAC11 CYP46A1 TNFRSF12A CSF1 CXCL11 ADH1C

Column: cm9-136-2712-s001.xlsx-Sheet1-LIF
Genes (44): BAK1 PGAM2 TRIM21 CCNB2 VAV3 PKP3 RHOB TENT5C ARHGEF11 LMAN1 IFNGR2 CCNF IL18R1 IGFBP3 LPAR1 F11 PGK1 ADH7 TOB1 TAF12 LSP1 USP18 TSPO2 PMAIP1 THBS3 SLA EDEM1 CLU NDUFB8 IL12B MYBBP1A CX3CL1 STX16 EMP1 CDC34 ZAP70 NID2 CASP4 CST8 PLAU FOS CREBBP NUDT19 PEX13

Column: cm9-136-2712-s001.xlsx-Sheet1-PTX3
Genes (44): NECTIN4 IDH1 EDC4 NELFCD ERRFI1 CHST1 CCND2 MCM5 STX4 DDX18 UROS CDADC1 MYC PRDX5 CSF1 MMP14 PARP14 DDX39A DCC PTS KATNB1 CYP26B1 RRM2 NDUFA6 CYP26A1 ITGB5 PRKCA CHRNB1 UTP20 RBPJ CROCC YKT6 PMEPA1 AREG RHOB CD74 TNF SURF1 ID2 STAG3 GRPEL1 ADAM9 PTGS2 FGF6

Column: cm9-136-2712-s001.xlsx-Sheet1-FOSL1
Genes (43): COX6B1 S100A1 EPSTI1 HMGB2 MMP3 PRC1 MGMT SPEG ECSIT CD40 TAF13 EIF2AK3 PPP1CA SNX2 RPS2 PEX11A CRAT HSPA1L JAM3 HK1 CXCL6 HSPE1 APAF1 XK TRIM26 KIF5C MCCC2 LMNB1 FKBP5 PRMT3 GSN GPX3 HHEX PF4 GPC1 KRT4 CTSC INPP4B OVOL2 MAOA CTPS1 TRIB3 STK25

Column: cm9-136-2712-s001.xlsx-Sheet1-NR4A1
Genes (43): FHL1 TNFRSF9 PRKCE C1S GSTM3 ACLY USP15 SNCA TRAF2 GBE1 HAO2 CXCL16 PARP12 BUB1B ARFGEF1 FARSA PDGFA PDGFRB TAF6 CAPN2 MTHFD2 CDH11 GLRX TRIB2 SERPINA6 ETFBKMT IDE TSKU SPTBN1 NDUFB5 RALB E2F3 CITED2 ANLN GFUS SIAH2 PDAP1 VIM RRP12 HSD17B6 CXCL13 LDHA SLC25A23

Column: cm9-136-2712-s001.xlsx-Sheet1-JAG1
Genes (42): COXFA4 CAVIN2 CR1 SRPRA LOXL1 CDK5RAP2 B2M ARF1 SLC23A2 CAPG TSPO CLTA EPHX2 PLAT MAP3K6 NDRG1 ALG1 LTBR RIGI TAF9 NDUFS2 SDCCAG8 HSD17B7 KIF15 RXRA DNAJB8 SLC7A11 MARK3 NMI ABCB1 RFC3 ISG20 WWTR1 SELENOP RUVBL2 LYN TNFRSF12A GNMT ITGB4 INSL5 ACTN3 ADCY9

Column: cm9-136-2712-s001.xlsx-Sheet1-CCL4
Genes (43): FN1 RASA1 TMPRSS3 FBLN5 DUSP6 LTBP1 CHEK1 RASGRP1 BSG BCAR3 PCP4 NDUFB1 PRDX5 ST3GAL4 UBAC1 RNPS1 LAS1L FAS BCL3 SSR1 CLN5 PRNP GFPT1 MCEE TCAP MKNK1 SCARB1 GTF2A2 GALK1 IL15 IL13RA2 EZH2 RALGDS BLVRB NOLC1 GP1BA ACVR2A NDRG1 ACTG1 CCND2 PEX5 SMC3 RNF31

Column: cm9-136-2712-s001.xlsx-Sheet1-GCH1
Genes (42): M6PR HACL1 IPCEF1 UBE2S ACAT2 CHEK1 PXMP2 MUC1 CA1 JAG1 SELENOW PENK CTSH GLA SERPINB5 VPS37D TUBGCP2 ERN1 KRT19 LTB PEMT PRPS1 XIAP WSB1 BCL10 NLRC5 AKT2 THBS1 MYLK COL12A1 IL17RA CAMK4 SERPINA3 LDLR COX4I1 SERPINB2 PUS1 EIF2S1 CFHR2 HLA-C KMT2D CDK1

Column: cm9-136-2712-s001.xlsx-Sheet1-CCL2
Genes (42): PTEN TMEM8B SMC4 BDKRB1 IFNGR1 CXCL10 WFS1 MYL3 MAOA CA2 KAZN SQSTM1 NSD2 LGMN AUH CASP1 NME1 GPD2 ITGAV IRF1 GOT1 DGKA HSPE1 IRF4 LPIN1 NR1I2 RANBP1 FKBP14 TIMP1 OLR1 PYGM SGMS1 COX7C ELN ESPL1 NMI RBPMS CHCHD10 BBOX1 ABCG4 FNTA ALDH1A2

Column: cm9-136-2712-s001.xlsx-Sheet1-RCAN1
Genes (42): MDH1 NR0B2 CDH11 SPARC AK2 ZC3H14 HPGD RNMT IL9R MAP1S SLC27A2 ZBTB17 IDO1 BSG KYNU TSPO CFH UQCRFS1 CYFIP2 TRIM14 HRH1 MKI67 LAMA3 PDK1 FBXO6 B4GALT1 HDAC1 USO1 SLC29A2 STC1 CCR5 MCM5 CACNA1A CST7 CTNNB1 HMGB3 PYGM ARHGDIA RXRB MYH7 MAPT FADS2

Column: cm9-136-2712-s001.xlsx-Sheet1-DUSP2
Genes (42): ZNF292 COIL CD40LG SLC35A3 ALDH9A1 COMP CNBP ARHGAP27 RGN TSG101 FN1 STAM2 LDB3 WLS KLF4 GRK2 WIPI1 PSMC2 IRF1 UBE2D3 TDRD7 MAK APOE ALDH1A3 TFRC RGS4 CDC20 PDLIM3 FOXO3 SDHC BRDT ERCC2 FKBP4 DCTPP1 PSMB10 IARS1 RSU1 F3 GPX8 FH DHPS DBF4

Column: cm9-136-2712-s001.xlsx-Sheet1-EHD1
Genes (42): MSH2 PNRC1 SERPINE1 YIF1A SPDEF GALK1 CXCL11 CXCL12 C8B COL5A2 ATP6V1F HSPB1 FGF17 KLF1 TNFRSF12A CD36 DNM1L RBBP8 COX6A2 HMGCS2 SUPV3L1 AMMECR1 UBE2E1 PHKG2 IP6K2 BST2 DHX58 POLE4 HLA-DOA PLK1 ICAM1 SPOCK1 PTGFR LTBP2 UQCR10 TLR7 DOCK4 BTG1 PPIF APOA1 PRDX1 TACC3

Column: cm9-136-2712-s001.xlsx-Sheet1-IER2
Genes (41): SERP1 PARP9 SLC6A12 SAC3D1 CDKN1C KIF2C CDC27 CLDN18 DDIT3 SATB1 ITGB7 COX7A2 PTGIR BMP1 KCNN1 ADD1 VPS37B ADA GLMN MYC PTPN21 TMPRSS3 GSR SORD CCL2 DHRS3 ALAD LAMP2 IKZF4 GJB3 LMAN1 STAT2 CA2 FABP3 OPTN PLIN2 ANTXR2 EGFR MCM2 TANK RHOA

Column: cm9-136-2712-s001.xlsx-Sheet1-REL
Genes (40): GSTK1 GCH1 KAT2B IL6 C9 YIPF6 RARA ANGPTL4 GPD1 PSMB9 CD55 MAL2 AP3S1 DIO1 INCENP GBP4 PRKAR2B TIMP2 HLA-F RPL39L PNPT1 GTF2F1 SELENOP IRAK4 MYL7 IL32 CSRP2 SAMHD1 TNFSF9 KRT8 DKC1 HMOX1 IMP4 GUCY1A1 DLGAP5 TRIB3 CDKN2C PRLR NT5C3A SUCLG1

Column: cm9-136-2712-s001.xlsx-Sheet1-CFLAR
Genes (40): NFIL3 HERC6 VLDLR ABCG4 IFI44L APOBEC3G CITED2 ARFIP1 ACO2 SLC1A4 HLA-E EIF4EBP1 TSC1 PROS1 ARHGAP5 LAMA3 CDKN1B CD9 DHRS7 LEPR GRWD1 BTG2 NARF RGS16 LIFR SLC2A5 CALCRL KLK8 NDUFS6 IL17RB RFC4 SNAPC4 CSF2 SLC25A4 TRIM25 ITGB5 AURKB CREG1 GJA1 TIAM1

Column: cm9-136-2712-s001.xlsx-Sheet1-RIPK2
Genes (41): CBFA2T3 BCKDHB ANP32E PLPP1 EIF4A1 PCSK4 APOM TIMP1 FANCC AAAS JMJD6 CSF3 PRDX1 PAPSS2 ALDH8A1 GCLM SPP1 HMGCS1 CLU CDK2 PLOD2 CD2 FOS PPARG NDUFA7 FAH TIMP3 LAMC2 CBR1 FCN1 CHRNA1 CBL PSME1 PRKAB1 PROP1 CMPK2 CDC25A GSN DUT UNG APOD

Column: cm9-136-2712-s001.xlsx-Sheet1-NFKBIE
Genes (40): EIF2S1 PLAAT3 F2RL2 NR3C2 EXT1 IDI1 FBXO7 AURKA GLDC TSPAN8 NASP QSOX1 IL13 NET1 MPHOSPH10 FH POLR1H TOR1AIP2 SSPN ACLY GZMK BMP2 CCL5 TRIP13 ALDH2 CD9 GPR132 NRAP DMAC2L SFN STEAP4 STOM LGALS7 GRHPR TFF3 PSMA4 GOT1 WARS1 SAMD9L LEF1

Column: cm9-136-2712-s001.xlsx-Sheet1-NR4A3
Genes (40): H1-0 SLC7A5 ACOT2 ME2 EPSTI1 COL3A1 FAS RPS3 LRPPRC NDUFV2 TIMP3 SERPINE1 TGFBRAP1 TPI1 STX5 H2AX SOCS1 STAG1 F3 PRKCB MLLT10 TATDN2 HRAS CMKLR1 RTP4 UGCG CD9 CXCL3 IL4R SLC29A2 BMPR1B GUCY1A1 ABCA6 IFNGR1 CTNNA1 DST HSD11B1 CASP1 PDGFB RFC4

Column: cm9-136-2712-s001.xlsx-Sheet1-PHLDA1
Genes (40): GNA14 SNRPG HEBP1 NAT1 ITPA FASLG GPX1 TMEM176B PDK3 CLU GINS2 SLC5A6 RABGAP1 MVP SERPINA5 NLRP3 NOS1 G0S2 KCNH1 HMMR STARD4 NFKBIZ ELOVL6 SCRN1 CCND1 XPOT VCAM1 RETSAT SPAG4 CD99 OXA1L PTPN2 TGFB1 SRP19 SLC35B1 PDK2 UBA7 AMPH CFH PLK2

Column: cm9-136-2712-s001.xlsx-Sheet1-IER5
Genes (40): SEC31A ABCC8 CYB5R1 MIOS PSME2 EIF4E MDH2 CTNNB1 CCN1 ADGRA2 FSCN1 E2F8 LSM4 P4HA2 PARP14 CASP1 TLR6 PREP IL15RA BCL10 IL4R PHB2 GJA5 HBD POM121 CCND3 CASP10 FADS1 ANKZF1 SLC22A5 MAP3K8 ASNS IMPA2 FBXO5 KARS1 ART3 NDUFC1 DCC FLNB JAGN1

Column: cm9-136-2712-s001.xlsx-Sheet1-TNFSF9
Genes (40): CITED2 RRAD ARAP3 VAMP7 MYF6 PSMD14 IGF2R B2M PECR BRCA1 TNFAIP2 LTA4H CLN6 LRP1 SSB TMEM97 NUDT4 CA2 RCHY1 ITGA4 LAPTM5 GAPDHS HSP90AA1 PF4 CLTC SNCB UQCR11 CCNB2 EPHX2 BRF2 UGP2 POLQ EDIL3 DHCR7 COL16A1 ADORA2B MXD1 IQGAP2 WFS1 CHAC1

Column: cm9-136-2712-s001.xlsx-Sheet1-GEM
Genes (40): PCNA MYBL2 SCAMP3 TRIM5 MYOF TGFB2 CD37 FBXO9 ENO2 MYH2 IDH3G RAB4A TSC2 ALDOB EZH2 COL2A1 CSF2 COL1A2 RFC5 GP9 CAT LPIN2 PSMA4 GCH1 CDC25B FGD4 IFITM2 GNAI2 BCKDHB CTSD PTGES NDUFA5 NIBAN1 POLE3 CD38 STC2 CALD1 EIF4H NPHP1 PEX12

Column: cm9-136-2712-s001.xlsx-Sheet1-GADD45A
Genes (39): OLR1 IL6 CAB39L CLGN UGT2B17 CS PDIA5 POLD1 CD79A RPS27L SLC26A2 INSIG1 CDH1 MAPK12 WWC1 FGF22 S100A9 CAT MAGEE1 JUN SRSF3 GPX3 UROS DUSP14 PPA1 AIFM3 PLSCR1 TGFBI C1S ACSL4 RAD21 PDK3 AP2B1 FAH GOT2 RAD23A SAC3D1 STC2 ABR

Column: cm9-136-2712-s001.xlsx-Sheet1-CXCL10
Genes (38): CCN5 CTSK PLAUR IDH2 ELMOD3 CD38 EMP2 LAP3 ATP6V1G1 RAB22A YKT6 INHBB YWHAH EXT2 FBLN1 CTSZ PPP1CA SMS STMN1 ERRFI1 RACGAP1 GNMT CCT4 HPRT1 CIDEA PTGER2 NABP1 PALS1 PGAM2 CLP1 MAST2 NPY4R CYP2S1 WAS SOCS1 FYN RB1 CPAP

Column: cm9-136-2712-s001.xlsx-Sheet1-PLK2
Genes (40): ENO3 ORM1 SEMA3B OVOL2 PPP1R15A ZMIZ1 ZNF639 DLK2 PPP3R1 GDA ABCC5 WDR37 MTOR ATP5PB MYOG ITGAE JUP CKS1B ABCA9 SLC25A13 RAP1GAP DUSP3 NME4 ACVRL1 CSF3R SGCB ELANE LDHA NCK1 MYC TFDP1 ACAA1 TMCC2 BRPF3 CASP1 LAMP3 AURKA SUV39H1 LSM1 AP3B1

Column: cm9-136-2712-s001.xlsx-Sheet1-BHLHE40
Genes (40): HGF CLCN2 CENPF HMGCR WNT16 EIF2S2 IL1B CASP9 ECM1 MYH4 ACSL5 ITPK1 HCCS TPD52 RETSAT PNRC1 BLVRA POLH PRIM1 SDAD1 KPNA2 PIM1 PRIM2 HSP90B1 MUC1 CDKN3 SGK1 SPI1 GBP4 ACTN2 GNAI1 ICAM1 FBP1 ZMIZ1 HMMR MYC PLAT SOD2 CRYZ DLG5

Column: cm9-136-2712-s001.xlsx-Sheet1-EGR2
Genes (40): HADHB MERTK CDK4 CDA SOX3 MSH2 TMEM164 ABCA2 TNFRSF21 ATP6V1H NCOA7 PMP22 AEBP1 SLC35B2 GATA1 KIF20B GAPDH INSIG1 SLC6A14 PDK3 LAMA2 RAB40C APOC1 CLU EIF4A2 RBP4 MAPKAPK2 E2F1 AGO2 ZNRF4 MAP3K7 RDH16 WARS1 IL4 LONP2 ESRRA HMOX1 RELA VPS28 GYPC

Column: cm9-136-2712-s001.xlsx-Sheet1-SOCS3
Genes (40): INMT CHAF1A PGF RBM38 MT3 IL15 TSG101 CRIP2 STAT2 WASF2 SNRPD3 ITGB1BP2 HBEGF TNFAIP6 ARL3 AGFG1 ERCC5 CHPT1 CDON HIBCH PIK3R5 FSTL3 GBF1 LY96 ATF3 ATXN2 HPGD GCKR ATP5PD FDPS TNFRSF21 CDKN3 DHFR DHCR24 TMEM140 LAYN SOD2 CXCR4 PSME1 EIF4E

Column: cm9-136-2712-s001.xlsx-Sheet1-SLC2A6
Genes (40): CDA UGDH SNAP91 NOLC1 NFIL3 SLC12A3 CASP7 PRDX2 KLK10 FLT4 SLA USP11 PIK3R3 CTSS PPP1R2 NT5E CD74 MEF2C ISG20 KLK8 DHCR7 IL7R ATAD2 LGALS3 GRB2 ALB CDH13 PDHA1 PSMD1 TPM2 PFN1 ABCA8 KRT18 SUCLG1 GPC4 GAPDHS MED13L MYH10 ANKH IARS1

Column: cm9-136-2712-s001.xlsx-Sheet1-PTGER4
Genes (40): EGFR NDUFA8 IMMT RPA1 LUM CENPE DDX10 YBX2 PRSS36 ECD NOTCH2 FADS1 RHOB CHST2 GNAI3 TAF1C SPON1 GSTZ1 SEMA3B IRF2 IL18 PFKM GSPT1 INHBA STAT5A NOS1 ELOVL5 DDIT3 FLT3LG CNN2 RACK1 GMPR MTHFD1 CAV2 RNF123 ALCAM SERPINC1 PSMG1 IRF1 CD47

Column: cm9-136-2712-s001.xlsx-Sheet1-DUSP5
Genes (40): GOT2 RAPGEFL1 KRT18 UCHL5 DIO1 STS RET SYNJ2 TMEM45A FABP5 PRF1 CCND2 LMNA STMN1 PLA2G12A CNN3 ITGA7 TAOK2 DNTT ANXA1 CHFR BMP2 IDH3B TGFB1 CKM GEMIN4 PFN1 MINPP1 GABBR1 ATP1A1 BUB3 PSMA3 TRIM14 CYTH2 ADH7 SRF DAB2 GNE DLD TARBP2

Column: cm9-136-2712-s001.xlsx-Sheet1-SERPINB2
Genes (40): FUCA1 CPB1 GADD45B POLH SMARCC1 AMIGO2 JAK2 IGFBP7 FCGR1A EMP3 MID1 MAPK10 TNS1 TARS1 SMC1A TRAF1 CSF2 SLC16A1 PROCR PDLIM3 PABPC4 CD82 YKT6 PLEK2 TIPIN DHRS1 B4GALT2 BNIP3 IL12RB1 RXRA TNP2 MRAP S100A11 BCAN SLC38A2 OPA1 SMAD7 GZMB MDH1 ITIH1

Column: cm9-136-2712-s001.xlsx-Sheet1-NFIL3
Genes (40): CALR IL2RA FDXR MDK CDK2 FUT8 INSIG1 ALDH18A1 MARCHF1 LCP2 RNF4 ILF3 LCLAT1 CTSE CCT5 KLC1 CRAT ATF3 IGF2 TNFSF9 ITGB1BP1 PLIN2 CPEB2 VNN1 PRSS23 TK1 MAP1B CACNA1H EPCAM HMGCS1 IL7 TJP3 EZH2 CETN2 SLC25A11 H2AC25 SLC26A2 ZW10 MAGIX BASP1

Column: cm9-136-2712-s001.xlsx-Sheet1-SERPINE1
Genes (39): CDC7 CYC1 FBN1 TP63 SQLE INPPL1 CDCA8 IFI30 SOCS1 CNDP2 ARID5B ZEB1 ETFDH NR1H4 POLD1 MARK4 THEM4 SLC26A2 SOCS3 DDIT4 DMTN DNAJA1 TTR PRPS2 HBZ IFNB1 ARHGDIG GSN SIAH1 CAV1 ATP5ME ITGA5 SLC22A5 NMUR1 PTPN11 MIOX IL3RA TENT4A GALC

Column: cm9-136-2712-s001.xlsx-Sheet1-TRIB1
Genes (39): AMPD3 ADAM10 CANT1 CACNG1 CDKN2A IGFBP5 PTEN MST1 RETSAT HSPA4L CYFIP1 RIT1 CLDN6 SULT1A1 IL2RB HSPA9 CALML5 KLF1 CDC14B ITPK1 CD36 SLC6A6 SNAP25 ACP1 HDGF MGP IL12RB1 IRF2 ALDH2 CASP5 ESPL1 FCMR PDHB INCENP ARL4A ARL8A JAK2 VCAN SLC25A19

Column: cm9-136-2712-s001.xlsx-Sheet1-TIPARP
Genes (38): CSF1 ARPC2 NCAPD2 PPFIA4 BCL2 SULT2B1 STAT4 SMAD7 MKNK2 HLA-DMA GPC3 TLR1 ECI2 F3 SLC29A1 CEP57 KRT1 RAB5A CHKA ACE PRPF31 PDE4B PCP4 CDK7 VEGFA RNF11 CCR1 SEC11A EPHX1 XPO7 CKS1B IRF1 TNFAIP8 FETUB ATP5MF SLC12A2 DYRK1A IFI30

Column: cm9-136-2712-s001.xlsx-Sheet1-RELA
Genes (39): KLF7 EXO1 BCAR3 MTHFR FGL2 DGCR8 PRRX1 CCT2 GOLGA4 MKRN1 LPAR1 SRC CPQ CYP1A1 UXT ABHD4 NDST1 SDHD EIF4A3 B3GALT6 ALDOA MB CNTFR NDUFB7 PPP2R1B CXCL1 RXRG PAPSS2 PARP12 SNX24 IL15 XRCC5 SOD1 CROT NEK7 CD7 CYP51A1 BRAF RANBP1

Column: cm9-136-2712-s001.xlsx-Sheet1-BIRC2
Genes (39): MRE11 IDH2 TFAP2C CAB39L RAD51 PTK2 GAD1 CTSE PLA2G2A SULT1A1 SEC24D HSPA5 ARHGAP4 GPD1L C3AR1 FGL2 IRAK2 VDAC3 WNT5A ABCB11 PBX2 IRS2 PRNP HLA-DOB ATP6V1F CNP H2AJ POP4 ACSL5 SPHK1 CDK5R1 SPOP KARS1 ALDH1A1 TNFAIP6 SMOX NAB2 H2AZ1 LCK

Column: cm9-136-2712-s001.xlsx-Sheet1-CXCL6
Genes (39): ERO1A EEF1AKMT1 CDC42EP4 ARPC3 HSDL2 SURF1 DEK F3 TRIM26 ME1 KIF4A AP1G1 MAPK14 SAP30 CDO1 SDC1 AKR1C2 TFDP1 PEX11G ENO1 TRAF1 CXCL9 TRAF4 DDT ACTN1 MTX2 RIPK2 ITGB3 MYOT UGT2B17 CD8A EEIG1 TFDP2 SCHIP1 TENT5A ATOX1 TTC39A POMC ENO2
